Source: Rummagene, which extracts columns of genes from supplementary tables. Genes are given as human symbols even where the study used another organism, and not in the table's order.

Genes (29): CCL11, CCL20, CCL27, CCL3, CCL4, CCL5, CCL7, CD14, CD274, CD40, CD69, CD80, CHI3L1, EGF, FLT3LG, GFAP, ICAM1, IL10, IL15, IL17A, IL2, IL4, IL5, IL6, IL7, LGALS3, TNFRSF1A, VEGFA, WFDC2
Column: 12885_2025_14148_MOESM1_ESM.docx-3-Cytokines

Genes (8): CCL27, CCL5, CD14, CHI3L1, EGF, GFAP, IL17A, TNFRSF1A
Column: 12885_2025_14148_MOESM1_ESM.docx-4-Cytokines

Paper: PMC12016321
